Gene lists read by software from the paper's tables and supplementary files (Rummagene). Names were converted to human gene symbols, whatever the organism studied; row order is not kept.

Genes (58): EBF2, AHI1, ROCK1, HOXD3, ATP6V0E2, CUL4B, PCSK1N, LRRTM3, HTR3E, CXCR4, ADGRL3, FOXC1, KCNJ9, CALY, SCHIP1, NRDC, MAPK7, IMPDH1, PRRX1, MTG2, SLC51A, MESP2, SLC17A6, KCTD12, F3, SMAD3, RAB23, KATNAL2, RAB4A, OR4A5, PSAP, PI4KA, SNAP25, KCNA1, TSC2, PTGFRN, FOXH1, FRS2, MSX1, TTL, DNER, CRB1, MYO5A, PIP5K1C, SNCG, HTR5A, RAF1, MYO7A, RHOB, PPP1R1B, CLVS2, S1PR2, HERC1, SEC31A, MAPK8IP2, SLX4, PTCH1, RAP1A
Column: NIHMS1537448-supplement-SI_dataset_2.xlsx-SI_Dataset_S2_MAGMA-neural-gene-Unnamed_185
Caption: of 698 manually curated gene sets with a neural theme (subdivided into eight categories) (**Supplementary Dataset 2**)

Genes (56): HOXD4, MBD4, RAB19, ATP6V1D, RARA, C1QL1, HTR6, ITGA5, KDM4A, GDF7, ZACN, POMK, ZDHHC9, TNRC18, TULP3, KCNJ6, DHCR24, RHOC, GAB2, GATAD2A, STXBP5, FLT1, NTRK2, KCNK1, WHRN, PTH, ATP6V0D2, HTR4, HCN1, STX1A, SZT2, KAT6B, MTCL1, CHST11, MCOLN3, TTL, SMARCA4, POMC, MMUT, PTGS2, PTEN, CADPS2, KDM2B, GIT1, HBB, ARL5B, S100A4, RELN, VANGL2, ISL2, PPARGC1A, NEDD4, EPM2A, ASIC3, SOX1, SSTR1
Column: NIHMS1537448-supplement-SI_dataset_2.xlsx-SI_Dataset_S2_MAGMA-neural-gene-Unnamed_186
Caption: of 698 manually curated gene sets with a neural theme (subdivided into eight categories) (**Supplementary Dataset 2**)

Genes (58): GPC3, RHOG, PIAS3, NELL2, KL, OR51Q1, RARB, SLC32A1, FAU, TAMALIN, MYH1, PTPRA, NR4A2, STXBP1, CIT, KCNK10, CDON, KCNIP3, ITGAV, CLDN9, CAMKK1, POU2F2, HIRA, FA2H, GFAP, PTHLH, KCNQ3, PTGER2, IFT57, LGR4, CATSPERG, KCNH3, EIF3F, CLCF1, PFN2, SPAST, NEUROG2, S100A9, RPUSD3, FMR1, SND1, HTR5A, ZIC5, KCTD8, HTR7, PSEN1, PLXDC2, HPS1, FOXP2, RDH10, FZD4, OMP, SSTR2, KDM5B, HMGCLL1, CNTNAP2, BAZ1B, PCDH10
Column: NIHMS1537448-supplement-SI_dataset_2.xlsx-SI_Dataset_S2_MAGMA-neural-gene-Unnamed_187
Caption: of 698 manually curated gene sets with a neural theme (subdivided into eight categories) (**Supplementary Dataset 2**)

Genes (58): ARX, PTCH1, HMOX2, NOG, NOS1, PPP1R9B, HRAS, DNM2, FFAR4, NEBL, MTCL3, EFHC1, PIGW, TWIST1, CCDC82, NPAS3, CCL2, BTNL2, SPG7, SH3TC2, HPRT1, PTPRF, BARHL1, FBXW7, MYH10, QKI, ITGB1, HTR6, KISS1R, FOXB1, SHANK1, RAB18, FOS, EDARADD, PTH1R, POU4F1, EFCAB14, SYN1, KCNK13, SPARCL1, GCM2, OR51I1, RND1, SSTR3, TBX22, NDRG4, OLR1, MAP1B, RARG, SYT9, OPHN1, SLC7A8, AIPL1, OLIG3, GRID2IP, PTGS2, KIF2A, IL1RAPL1
Column: NIHMS1537448-supplement-SI_dataset_2.xlsx-SI_Dataset_S2_MAGMA-neural-gene-Unnamed_188
Caption: of 698 manually curated gene sets with a neural theme (subdivided into eight categories) (**Supplementary Dataset 2**)

Genes (57): PTPN9, PANX1, KIT, KHDRBS3, ARSG, RAB5C, LEF1, MMP20, ROBO1, HSD17B4, ASPM, SUPT20H, SLC4A7, LEP, AK7, SSTR4, HTATIP2, SHC4, SPP1, CRLF1, PHETA1, OR51I2, TXNRD1, RFNG, KCNK16, AFF4, RPGRIP1, SDC4, KHDC4, KCNH2, SYN2, MYO7A, PTPRG, FRZB, PIGX, NOS3, CLEC2B, SOX3, PREX2, GNPAT, RAB7A, PTN, EBF2, GSX2, OTC, DYNC1LI1, PTPRR, LLGL2, NACC1, WHRN, HES1, PTEN, PTF1A, PPARG, RASGRP1, HTR7, RAB43
Column: NIHMS1537448-supplement-SI_dataset_2.xlsx-SI_Dataset_S2_MAGMA-neural-gene-Unnamed_189
Caption: of 698 manually curated gene sets with a neural theme (subdivided into eight categories) (**Supplementary Dataset 2**)

Genes (59): PTPN6, TRAP1, AMBRA1, HTT, SPDYE5, LEPR, SKIDA1, IDS, ARID1A, IRGM, OTX1, DCDC2, ZNF423, NIPBL, LRRTM1, STAT1, ATRN, NEB, SUMF1, ROBO2, RPL38, FSHR, C1orf185, NOVA2, BTBD9, FBXO45, TAC1, CACNA2D2, HTR7, SSTR5, PIGZ, SYN3, KDM1A, CXCL12, PTPN4, RECQL4, MBOAT7, KIAA1671, IFT25, TRIM71, ATP6V1G1, POPDC3, PTPN11, DISC1, NPY4R, FBXL6, HSD17B2, UBQLN3, CELSR1, FGF20, GJC2, SBF2, KDM6A, ANO4, KCNK17, IQSEC3, SYT6, RGS2, L1CAM
Column: NIHMS1537448-supplement-SI_dataset_2.xlsx-SI_Dataset_S2_MAGMA-neural-gene-Unnamed_190
Caption: of 698 manually curated gene sets with a neural theme (subdivided into eight categories) (**Supplementary Dataset 2**)

Genes (56): SLITRK5, NEUROG1, PRCP, HYLS1, CNTNAP1, STIM1, REEP2, STAT3, SYT1, KIT, SCYL1, HAND2, TRIM9, TMED10, HUNK, HEYL, TOM1L2, ATG4B, CROCC, SKOR2, KDM4E, FERD3L, LYPD1, PBXIP1, POLR3C, PTPRD, KCNK18, PTAFR, SPDYE8, CKS1B, ROBO3, FGFRL1, RPS6KA3, NR5A1, MLLT10, LGR4, HSPB2, LAMC1, VCL, SPP2, NSDHL, OTX2, PTPN9, SELE, KL, PHETA2, RGS4, CLEC9A, PEX2, OR4C6, PARP10, NCF1, NLGN3, IFT122, NPC1, PGAP1
Column: NIHMS1537448-supplement-SI_dataset_2.xlsx-SI_Dataset_S2_MAGMA-neural-gene-Unnamed_191
Caption: of 698 manually curated gene sets with a neural theme (subdivided into eight categories) (**Supplementary Dataset 2**)

Genes (55): CILK1, FGF22, PRSS1, PTF1A, BHLHE22, FIG4, RAF1, AGTPBP1, TACR1, SURF1, FUZ, LBR, CYCS, LGR5, NTAN1, NPPC, PCSK6, PURA, GTF2IRD1, NFIC, FUS, THBS3, SHANK3, PDE11A, GDF7, ABCD1, SNAP25, KCNK2, DNAJC1, CLEC7A, ADCY5, SELL, PTPRZ1, ROCK1, KLF11, CLVS1, RGS7, IGSF9B, KIF11, OR5D16, UNC13B, HSPG2, MAVS, PTPN11, GFPT2, MESP1, RYK, UNC5C, CYTH1, POLR3GL, PRKAB1, SPN, SLC4A7, FEV, WNT1
Column: NIHMS1537448-supplement-SI_dataset_2.xlsx-SI_Dataset_S2_MAGMA-neural-gene-Unnamed_192
Caption: of 698 manually curated gene sets with a neural theme (subdivided into eight categories) (**Supplementary Dataset 2**)

Genes (53): TRIB2, FYN, VAMP2, KIF7, SELP, PRKCB, RYR1, SSC4D, SSH2, SHANK1, RORB, TRIM2, XBP1, LHB, KISS1R, CDH23, SPAG6, PRKAR2B, DENND1B, SYN1, KIAA0586, HYDIN, LDLR, TACR3, ROCK2, GDF15, AK8, KCNK3, KLF12, KIF1A, BCAN, SLC12A6, SCUBE1, NCOA1, IL2, PDGFC, RAB3A, NFKB2, NDST1, TRIP12, ZIC5, TRIM51, AVPR2, NSF, NRCAM, BNC2, PEX2, IMPA1, TAMALIN, RARA, PAH, PAFAH1B1, KCNMB1
Column: NIHMS1537448-supplement-SI_dataset_2.xlsx-SI_Dataset_S2_MAGMA-neural-gene-Unnamed_193
Caption: of 698 manually curated gene sets with a neural theme (subdivided into eight categories) (**Supplementary Dataset 2**)

Genes (50): OR5W2, SIL1, SCAMP5, CSGALNACT1, LRRN4, RPS6KA1, KCNK4, LEP, TBXA2R, KYNU, PAH, TUBB4B, SYT1, B4GALT2, GABBR1, IMPA2, HAPLN2, ZEB2, PEX5, GIT1, IDS, LUZP1, LBH, USH1C, TIAM1, TANC1, FLNA, GCNT4, RGMA, IL21, GABARAPL1, MKS1, SH3KBP1, SLC4A11, NRGN, RYR3, LHCGR, SC5D, PIP4K2A, MAPK6, NHLH2, AGL, SRP54, RPGRIP1L, OLIG2, ARX, FEZF1, SELPLG, RARB, COL18A1
Column: NIHMS1537448-supplement-SI_dataset_2.xlsx-SI_Dataset_S2_MAGMA-neural-gene-Unnamed_194
Caption: of 698 manually curated gene sets with a neural theme (subdivided into eight categories) (**Supplementary Dataset 2**)

Genes (50): RPS6KA2, RARG, IFNL3, GDI1, KIF6, LHX1, LAP3, SALL4, SIRT6, NDRG1, SEMA3F, NOS1, KLRD1, GABRA5, TMPRSS3, RASGRF1, ARMC3, SKOR2, GSX2, TBXAS1, XRCC2, SYT11, SGSH, DXO, IMPDH2, SLX4, TMEM259, PDE11A, DAGLA, MAFB, LGI3, PACSIN1, TACR1, KCNK6, SUZ12, SLC17A7, REST, ARX, GPHN, PRKN, IFT57, OR5I1, NAPA, DUSP10, S100A1, GDF11, DNAJC3, IDUA, PPP4C, NRTN
Column: NIHMS1537448-supplement-SI_dataset_2.xlsx-SI_Dataset_S2_MAGMA-neural-gene-Unnamed_195
Caption: of 698 manually curated gene sets with a neural theme (subdivided into eight categories) (**Supplementary Dataset 2**)

Genes (51): KISS1R, AP2A2, DCAF11, S100A10, VANGL2, PROC, CLIP3, IKBKG, UBE4B, IFNG, MAPK8IP2, LHFPL2, PCDH15, HCFC2, RPS6KA3, KCNK7, LCK, UBR1, FIGN, GPHN, FREM2, CAV1, MED12, RORA, SYT4, ALOX15, RFX4, ILDR2, SLC4A10, SLC17A8, RFNG, GAL, GABRB2, LPAR1, MAP4, NTRK2, PEX5L, PEX11B, TAL1, MSRB2, INSRR, ZIC2, SH3BP2, NOS2, OR8I2, PRKAB2, ST3GAL4, TEK, PLXNA4, LIG4, PAX3
Column: NIHMS1537448-supplement-SI_dataset_2.xlsx-SI_Dataset_S2_MAGMA-neural-gene-Unnamed_196
Caption: of 698 manually curated gene sets with a neural theme (subdivided into eight categories) (**Supplementary Dataset 2**)

Genes (52): A4GALT, OR8J3, EXOC5, LIG1, CLEC3A, FGF17, STX1A, PRODH, GABRB3, MYO15A, PTF1A, RORA, MERTK, RPS6KA4, KCNK9, KLRC4, PLXNB2, IRAK1, SHH, SIM1, CADPS2, NTSR1, IGF2R, LIMCH1, TDO2, HDAC8, PROX1, ATP8A2, STEAP2, DKC1, RYR3, NPC1, SDC3, TGFBR2, SHROOM3, LIMK1, SORL1, RPL38, DISP1, ABI1, ZIC3, NLGN3, LYNX1, IL4I1, ATXN1L, CPA4, PAX6, LPAR2, IMMP2L, LRRC7, ATXN1, SPRY2
Column: NIHMS1537448-supplement-SI_dataset_2.xlsx-SI_Dataset_S2_MAGMA-neural-gene-Unnamed_197
Caption: of 698 manually curated gene sets with a neural theme (subdivided into eight categories) (**Supplementary Dataset 2**)

Genes (51): PRRT2, ANKH, GNPTAB, SNAPC5, ITGAL, LPAR3, RPS6KA5, PPP1R9A, TNPO2, SCN8A, SIX1, ENAM, SIM2, PSAP, THRA, ALDOC, EPHA6, NR4A2, KCNMA1, RPL24, CNBP, TCP11L2, NRP1, LRP1, NPR3, MYO3A, ATXN1, LMTK2, PCMT1, MAGEL2, STYXL1, INHBA, LRRN1, RPS6KA3, MERTK, FOXP2, OR8K5, GPR12, ATCAY, TECTA, OPN1SW, MAOA, GABRG2, LLGL1, KIAA1217, SYPL2, SLC19A2, FKBP8, GRHL3, CKB, IHH
Column: NIHMS1537448-supplement-SI_dataset_2.xlsx-SI_Dataset_S2_MAGMA-neural-gene-Unnamed_198
Caption: of 698 manually curated gene sets with a neural theme (subdivided into eight categories) (**Supplementary Dataset 2**)

Genes (47): OVOL2, ATIC, ZIC5, SLC4A10, CNGB3, NIPBL, ZBTB18, PEX7, FEV, MAOB, EGLN3, LMNB1, GALC, KCNMB1, CYP26B1, TLR3, MAGOHB, OR5J2, PRTFDC1, SLC2A3, THRB, RYK, TARS1, SIX1, RAB5A, NUP133, ITGB2, NPC2, LRRTM1, RPL27A, TMCC2, RPS6KA6, CDK5R1, ATXN7, TERT, SNAI1, PYY, SYT10, TSHZ1, LPAR4, OPHN1, ARHGEF12, LPCAT1, IL1R1, ZNF148, ALS2, NPY1R
Column: NIHMS1537448-supplement-SI_dataset_2.xlsx-SI_Dataset_S2_MAGMA-neural-gene-Unnamed_199
Caption: of 698 manually curated gene sets with a neural theme (subdivided into eight categories) (**Supplementary Dataset 2**)

Genes (50): ARHGAP33, SPTB, RPL38, OR5T2, RRAS, LHX4, SPRY2, GAP43, LRCH1, SLC6A17, IL4, SIX3, SCAMP3, MAPKAPK2, IQGAP2, SCN1A, FEV, FIGN, SGCE, JAK1, SLC12A5, DNAJC5, FSCN1, HCN1, STAMBP, DCLK1, TGFB3, EIF1B, OPRL1, KCNMB2, NPC2, FAM20C, SS18L1, IPO9, DLG1, RYR1, CLEC16A, LPAR6, NPY2R, ABTB3, DLGAP3, SLC6A2, PTGER1, TLK1, LMX1A, PEX13, TAOK2, LUZP1, THNSL1, SLC25A19
Column: NIHMS1537448-supplement-SI_dataset_2.xlsx-SI_Dataset_S2_MAGMA-neural-gene-Unnamed_200
Caption: of 698 manually curated gene sets with a neural theme (subdivided into eight categories) (**Supplementary Dataset 2**)

Genes (49): TLR5, FZD3, KCNMB3, PTPN1, CERS1, QPRT, IDNK, SBF2, IQCJ-SCHIP1, GRIN3A, MARCKSL1, TXNIP, CNOT1, MC1R, ESYT1, SLC12A7, MCOLN3, PFDN1, IL10, SOX1, DLC1, SC5D, MYG1, LTB4R, LMX1B, OR8K3, UNC79, DLGAP4, TARP, KCNA1, FEZF2, SCN1A, LRRC10B, OPRM1, TOP1, SKI, HERC1, STYK1, SCN9A, CTNNBIP1, SLC6A3, NPY5R, PHGDH, SYTL4, DYDC2, THRB, GPR158, SYT1, SALL2
Column: NIHMS1537448-supplement-SI_dataset_2.xlsx-SI_Dataset_S2_MAGMA-neural-gene-Unnamed_201
Caption: of 698 manually curated gene sets with a neural theme (subdivided into eight categories) (**Supplementary Dataset 2**)

Genes (50): SALL1, RIC8A, LRRC20, PI4K2A, MYO3A, FOXB1, LRP2, PFN2, SGSH, PTPRD, TPSAB1, APLP1, TLR2, RANBP1, ALX1, SLC12A7, LHX8, YBX3, TBL2, CNTN6, KCNA2, AFG3L2, IL12B, SCN1B, DNM1, DLGAP3, CAV2, PHOX2B, OR8K1, GRIN3B, SOX10, MC3R, KCNMB4, MFRP, TWSG1, IQGAP3, ITPR1, SOS1, NTF3, P2RX4, PHACTR4, LTB4R2, OPN4, DLG2, SCT, SLC6A4, STRBP, GAS1, GJA1, FST
Column: NIHMS1537448-supplement-SI_dataset_2.xlsx-SI_Dataset_S2_MAGMA-neural-gene-Unnamed_202
Caption: of 698 manually curated gene sets with a neural theme (subdivided into eight categories) (**Supplementary Dataset 2**)

Genes (50): SCN8A, SLC35C1, NTRK2, IFT88, TBX6, RPS6, SLC9A1, CRB1, KCNN1, LRRC4, SH3BP2, MC4R, GAD2, CNOT3, EIF2AK4, AGPAT2, INHBA, PAK3, LRP6, LRP4, DISC1, TPH2, GATA3, SRR, WSCD2, ABCB1, POMGNT1, SRD5A3, RUSC2, MPP2, TLR3, TPSD1, NR2F2, KATNAL2, NPAS3, SOX5, MAS1, SALL4, SPP1, OR8J1, LRRK2, SHC1, KCNA3, SCN2A, ESPN, ARSG, USP14, RBM8A, GJB6, PTS
Column: NIHMS1537448-supplement-SI_dataset_2.xlsx-SI_Dataset_S2_MAGMA-neural-gene-Unnamed_203
Caption: of 698 manually curated gene sets with a neural theme (subdivided into eight categories) (**Supplementary Dataset 2**)

Genes (49): TRIM6, PEX2, ADGRV1, NPAS3, PITX3, KCNA5, SART3, APBB1IP, HRK, TPSG1, TLR7, SEZ6, CCDC88A, CNOT4, SLC18A2, CFLAR, RPN1, ARID3B, RFC2, STAT6, THRA, TRPV6, SCN2B, SOX9, HNRNPA1, PPP1R14C, MC5R, ARX, MARCKS, KCND2, AIFM1, TMEM176B, CXCL12, INPPL1, GBX2, MC1R, SLC1A3, PPARGC1A, PRKN, NCOA6, SHH, EHMT1, TLR4, DYNLT2B, LUZP2, KCNN2, NTSR1, WDR19, USP9X
Column: NIHMS1537448-supplement-SI_dataset_2.xlsx-SI_Dataset_S2_MAGMA-neural-gene-Unnamed_204
Caption: of 698 manually curated gene sets with a neural theme (subdivided into eight categories) (**Supplementary Dataset 2**)

Genes (49): STK4, CPT1C, GJA10, SNAP25, AFG3L2, AXIN1, KCNN3, ABI1, GDI1, KCND3, TRIM6-TRIM34, CCR2, LGI1, ANXA11, NR4A2, REG1B, KDM8, CERS2, KHDRBS2, PKD1, NR2E1, CNGB1, USP46, CHD7, SOX11, TSPO, TFRC, SLC2A3, SMAD2, PPP1R1B, MCHR2, PLEKHA6, MAF, ADGRB3, ISCU, SCN3A, STOX2, INSM1, SEMA3F, POSTN, CCT3, PRDM16, ZNF423, MC2R, RIMBP3, GSX1, HHAT, PAX6, SIM2
Column: NIHMS1537448-supplement-SI_dataset_2.xlsx-SI_Dataset_S2_MAGMA-neural-gene-Unnamed_205
Caption: of 698 manually curated gene sets with a neural theme (subdivided into eight categories) (**Supplementary Dataset 2**)

Genes (48): CNOT6, KCNG1, RIMBP3B, UTS2, XPO1, KCNH2, ITGA6, SIX1, LPIN1, SLC6A1, NXN, CEND1, GDNF, HMX3, MCL1, KIF1B, SCN3B, PIK3R4, NDUFB7, SP3, SP4, AGAP2, PLAUR, ADAM17, PPP1R9B, TNFRSF1A, KCNN4, FRS2, MAML1, SHH, TCTN2, TJP1, AXIN2, OR8U3, LGI4, RLN1, HR, PFN2, OLFM1, CORO1C, EHMT1, PLXNA1, CACNA2D2, ATCAY, OTC, ANKRD26, MC3R, SMAD5
Column: NIHMS1537448-supplement-SI_dataset_2.xlsx-SI_Dataset_S2_MAGMA-neural-gene-Unnamed_206
Caption: of 698 manually curated gene sets with a neural theme (subdivided into eight categories) (**Supplementary Dataset 2**)

Genes (47): PYGB, PHF2, GFI1, ATXN1L, ADGRG1, NACC1, MAN2B1, MC4R, AP2A1, PBX3, PLXNA2, TM4SF19, GRHL2, SLC6A2, FMN2, KCNG2, ELP1, SSTR2, RIMBP3C, YME1L1, SIX3, TNFRSF1B, IRF6, IL17RD, UTS2R, MAP2K4, OXT, TBX1, USP30, SCYL1, TMEM259, AGTPBP1, B4GALNT1, SCN4A, CHD6, SYNE1, BRD2, OR5M9, MDH2, SERPINE2, LRRC47, STIL, GLDN, CSRNP1, KCNJ11, EDAR, KCNQ1
Column: NIHMS1537448-supplement-SI_dataset_2.xlsx-SI_Dataset_S2_MAGMA-neural-gene-Unnamed_207
Caption: of 698 manually curated gene sets with a neural theme (subdivided into eight categories) (**Supplementary Dataset 2**)

Genes (48): LRRTM1, P2RX7, KL, PHF3, MAP3K13, FUZ, FAIM2, KIF3A, KCNMA1, TCOF1, GFRA1, MASTL, DLD, KCNH1, STK38L, SKI, RP1L1, MC5R, AP2M1, CUX2, TAS2R7, OR5M8, FBXO9, TOP2B, PLAT, SCN5A, SHISA2, RNF115, LMO4, DYNC2H1, ISL1, HYDIN, NIPAL3, SIPA1L1, MITF, ROBO1, ISLR2, TBX15, STX1A, POLB, SLC6A3, KCNQ2, SIX3, MGRN1, EFHC1, MANBA, SHANK3, WDR5
Column: NIHMS1537448-supplement-SI_dataset_2.xlsx-SI_Dataset_S2_MAGMA-neural-gene-Unnamed_208
Caption: of 698 manually curated gene sets with a neural theme (subdivided into eight categories) (**Supplementary Dataset 2**)

Genes (46): XIAP, CADPS2, SFN, RNF168, THBD, KCNJ13, PLPP3, TMC4, C1QTNF5, SLC6A9, VAT1, SKI, AHI1, TAS2R8, ALS2, KCNQ3, SCUBE1, MCHR1, PCCA, PCNX3, NTN1, KDR, ZEB1, POU1F1, LRRK2, PGAP1, DDI2, GFRA2, ACBD5, TP53, SOS1, MAP4K2, TMEM219, ITGA4, MS4A3, TRIM2, PLCB4, IL36B, SCN7A, AGRN, MAOA, KAT7, RPS18, KCNH3, LRRC7, MLNR
Column: NIHMS1537448-supplement-SI_dataset_2.xlsx-SI_Dataset_S2_MAGMA-neural-gene-Unnamed_209
Caption: of 698 manually curated gene sets with a neural theme (subdivided into eight categories) (**Supplementary Dataset 2**)

Genes (45): QKI, SOX5, CEP290, SMARCA1, TMEM245, MAP1B, ITGAV, KIAA0232, TRAPPC10, MS4A6E, ABCG4, SCN8A, RAB18, SPTBN4, RTN4R, MCHR2, RPH3A, TLR2, TCF15, ADD3, SEZ6, GFRA3, TAC1, CLDN14, SLC8A2, SEMA4C, NEUROG2, S100B, SAFB, PCK1, KIF11, TAS2R9, ZDHHC17, POU3F1, MAPK10, DCHS1, SLITRK1, EGR4, KCNQ4, GLMN, MME, GRIN3B, KCNQ1, TP53BP2, ZNRF3
Column: NIHMS1537448-supplement-SI_dataset_2.xlsx-SI_Dataset_S2_MAGMA-neural-gene-Unnamed_210
Caption: of 698 manually curated gene sets with a neural theme (subdivided into eight categories) (**Supplementary Dataset 2**)

Genes (43): ATP1A2, CRB1, AKAP13, TCOF1, MAPKAPK2, AIPL1, ITGB1, CDH23, PPM1G, PCSK1, MYG1, PPP1CB, CCL2, FUZ, FIGN, MS4A1, SOX9, MKX, SALL1, POU3F3, TP73, TLR4, SCN9A, MAP2, LYPD1, SCARF2, ADAMTS4, TAAR1, AGT, PRORP, MMP1, KCNQ5, KDM2B, SMARCA4, LATS1, RPL35, SLC18A2, TACR1, NUMB, MLN, TMC1, GJB1, TAS2R10
Column: NIHMS1537448-supplement-SI_dataset_2.xlsx-SI_Dataset_S2_MAGMA-neural-gene-Unnamed_211
Caption: of 698 manually curated gene sets with a neural theme (subdivided into eight categories) (**Supplementary Dataset 2**)

Genes (45): SNAP25, PPP1R1A, KAT6B, ITGB4, PCDH8, SRR, MAPT, LATS2, NR1D1, WHRN, PDYN, SMARCC1, GLTP, SOX11, TRAT1, GRIN3B, TACR3, TLR5, HESX1, KCNS1, MLNR, SERINC1, MED1, MS4A15, SLC4A7, CGNL1, MMP10, TFAP2A, LSAMP, TBC1D9, SCN2A, USH1G, TRIO, SCUBE1, SDCBP, ZIC5, SCG5, TTPA, TAMALIN, GLB1, PI4K2A, ODAD2, SMOC1, DKK1, KIAA0513
Column: NIHMS1537448-supplement-SI_dataset_2.xlsx-SI_Dataset_S2_MAGMA-neural-gene-Unnamed_212
Caption: of 698 manually curated gene sets with a neural theme (subdivided into eight categories) (**Supplementary Dataset 2**)

Genes (45): WNT3A, PRICKLE2, PER1, TRIM73, CLCF1, PDS5B, SEMA4A, SNCA, MBD2, AKAP12, MS4A10, STT3B, MPP7, LPAR3, TFPI, MMP11, UCP2, SPTAN1, MTNR1A, ITGB8, DMRTA1, RLN3, PPIC, TOP2B, CEP162, DGKB, MBD1, SCNN1A, VAPA, KCNS2, PPP3CA, CASKIN1, LTN1, SEMA3A, STIL, POMGNT1, ALKBH1, GLI2, LOXHD1, SP3, PPP2R5D, SPRY4, TBX1, ANKRD13A, VCP
Column: NIHMS1537448-supplement-SI_dataset_2.xlsx-SI_Dataset_S2_MAGMA-neural-gene-Unnamed_213
Caption: of 698 manually curated gene sets with a neural theme (subdivided into eight categories) (**Supplementary Dataset 2**)

Genes (46): AIPL1, NCOA6, SLC12A6, FHL2, NPAS3, MMD2, PEX7, TGFB2, SPTBN2, PLXNA2, MDM2, IFT81, BAMBI, SPTBN1, EBF2, SEMA3E, JAG2, SCP2, CLRN1, ZEB1, FOXP4, SENP5, MMP14, PPT1, VAC14, MTNR1B, LRRK2, ALDH1A2, GLI3, KCNS3, ARX, TPH2, NPEPPS, EDARADD, GIGYF2, SRC, TP53, MBOAT2, MDK, BLTP1, TRIM74, PREP, CSPG4, ARID5B, ENO1, CCDC86
Column: NIHMS1537448-supplement-SI_dataset_2.xlsx-SI_Dataset_S2_MAGMA-neural-gene-Unnamed_214
Caption: of 698 manually curated gene sets with a neural theme (subdivided into eight categories) (**Supplementary Dataset 2**)

Genes (44): PRKAB1, TP53BP2, SCG5, CAMK2A, LYZL1, LDB1, ANKS1B, NMB, NTAN1, MAN2B1, DISP1, THRA, KCNV1, TRPM1, EMC1, KIFBP, MBTPS2, LRTOMT, PRKACB, SCN2A, GLRA1, TDO2, TMPRSS3, SLC17A8, VEGFA, KCNH2, AKT3, TTBK1, SEMA4A, PEX13, MMP16, ICA1, TAL2, TDP1, WHRN, FBXO2, SST, TAS2R13, TRIM71, PLXND1, MDM4, EPM2A, TBX1, CDH23
Column: NIHMS1537448-supplement-SI_dataset_2.xlsx-SI_Dataset_S2_MAGMA-neural-gene-Unnamed_215
Caption: of 698 manually curated gene sets with a neural theme (subdivided into eight categories) (**Supplementary Dataset 2**)

Genes (44): TUBGCP5, PRKAR1B, SH2B3, TPBG, PDS5A, MMP17, TRPV1, PNO1, ELOA, LHFPL5, UBE4B, PIK3CA, TRPM6, OPA3, BLOC1S3, LDHB, KCNV2, HTRA2, DPYSL5, CIC, FAT3, THRA, ELAPOR2, KCNJ2, NMBR, SEMA4D, BEST1, MAP3K15, GLRB, PDIA6, TBX15, GIGYF2, PRNP, MECP2, METTL9, TBR1, COL27A1, BCL10, CHST8, SIM1, THRB, JCAD, FAM3D, STX1A
Column: NIHMS1537448-supplement-SI_dataset_2.xlsx-SI_Dataset_S2_MAGMA-neural-gene-Unnamed_216
Caption: of 698 manually curated gene sets with a neural theme (subdivided into eight categories) (**Supplementary Dataset 2**)

Genes (45): ATP5MC3, GJC2, MAP4K2, KIT, MBD4, WASHC3, SLC4A2, APC2, FGFBP3, MAOA, RELN, XRCC2, HSP90AB1, MEN1, SERPIND1, GDPD5, MMP2, TNF, TCF4, RAD9B, NKX2-8, TRIO, MGLL, MTPAP, VPS54, FTH1, TXNIP, SATB2, GM2A, PRKCG, EBF2, NKD1, ATP6V1H, VAMP2, CCR2, ERMN, SEMA5A, MBTPS1, ATXN2, TLR3, PITX3, TRMT9B, TMIE, ZEB1, NMU
Column: NIHMS1537448-supplement-SI_dataset_2.xlsx-SI_Dataset_S2_MAGMA-neural-gene-Unnamed_217
Caption: of 698 manually curated gene sets with a neural theme (subdivided into eight categories) (**Supplementary Dataset 2**)

Genes (43): NR2E1, CLIC5, MAPK10, ZIC5, EIF5, FGF20, PRKCQ, GADD45B, PSAP, PLIN1, ACTN4, ZBTB18, SEMA6A, SEZ6L2, TCF15, WASL, MAPK1, GAD2, MSI1, NMUR1, NPHP4, TP53BP2, NAA25, MMP26, VCL, GNAT1, UBXN7, TMEM163, SLC5A2, SYN1, USP46, NCSTN, KRT2, ZEB1, CACNA1E, XRCC4, MAP3K8, VANGL2, MESP2, KISS1R, MIA3, KIF16B, TOM1L2
Column: NIHMS1537448-supplement-SI_dataset_2.xlsx-SI_Dataset_S2_MAGMA-neural-gene-Unnamed_218
Caption: of 698 manually curated gene sets with a neural theme (subdivided into eight categories) (**Supplementary Dataset 2**)

Genes (42): MYO3A, FRRS1L, TCOF1, SEMA6D, SLC39A13, FAM8A1, PSEN1, TP73, PLOD3, HECTD4, TCF12, SSBP3, TMEM259, LYZL2, NMUR2, SCYL1, SLC6A1, NLRP1, MIER3, PINK1, SPRED1, ARL13B, MDM2, KRT4, MAPK3, MSX1, MAPK8, HEYL, XRCC5, VDR, KLHDC7A, TNF, GNAT2, SLC25A1, ACO2, NPAS4, PMCH, STX1A, ATF4, MMP3, NPC2, SYN2
Column: NIHMS1537448-supplement-SI_dataset_2.xlsx-SI_Dataset_S2_MAGMA-neural-gene-Unnamed_219
Caption: of 698 manually curated gene sets with a neural theme (subdivided into eight categories) (**Supplementary Dataset 2**)

Genes (43): TRPS1, KRT5, MMP7, RTN4R, TFAP2A, TP73, SLC6A9, CCDC14, NPB, CNGB3, CERS1, SEMA7A, SBF1, SYT1, PKDCC, PRRX1, GNB1, CADPS2, PTCH1, VEGFA, ZNF438, CDCA7L, MITF, PTPN11, STXBP1, PRR12, MAPK9, ARX, SHOC2, CSKMT, MT3, CCDC66, UNC5B, UPK3B, TCOF1, DHRS1, SLC51A, YWHAE, MYO6, HECTD1, BHLHE22, HGS, KLHL1
Column: NIHMS1537448-supplement-SI_dataset_2.xlsx-SI_Dataset_S2_MAGMA-neural-gene-Unnamed_220
Caption: of 698 manually curated gene sets with a neural theme (subdivided into eight categories) (**Supplementary Dataset 2**)

Genes (45): L2HGDH, FAIM2, EHMT1, GNB3, PRNP, TFPI, VIM, VPS37D, SH3GL2, MAP3K12, CORO1A, AP4B1, GLRX, AHI1, SP8, TBX3, TWIST1, MMP8, KRT6A, TANC2, SLC7A4, TRHR, LATS2, MKRN2, BSCL2, DLL1, NOG, PTEN, TDG, NPBWR1, SLC34A1, RP1L1, SYT5, SLC22A9, GABBR2, MYCN, ALS2, MARK2, RD3, ZEB1, FSD1L, GSC, POMC, UBR1, NCALD
Column: NIHMS1537448-supplement-SI_dataset_2.xlsx-SI_Dataset_S2_MAGMA-neural-gene-Unnamed_221
Caption: of 698 manually curated gene sets with a neural theme (subdivided into eight categories) (**Supplementary Dataset 2**)

Genes (42): KRT6B, FSCN1, WRN, CLN6, TYRP1, BASP1, IPMK, TRIB2, LEMD1, LRP8, PSAP, GNGT1, ATP2C1, PTPRQ, SPTBN4, SLC18A2, TGFB2, NEFL, SYNE1, MAP1LC3B2, CRIPTO, POU2F2, NPAS4, MARK3, NLGN1, ESPN, SGCD, WAS, MPP1, FREM1, PTPN6, FRS2, MYH10, KIAA0319, TBX1, SIAH1, GCM2, C1QTNF5, MMP9, PITRM1, VWA8, NPBWR2
Column: NIHMS1537448-supplement-SI_dataset_2.xlsx-SI_Dataset_S2_MAGMA-neural-gene-Unnamed_222
Caption: of 698 manually curated gene sets with a neural theme (subdivided into eight categories) (**Supplementary Dataset 2**)

Genes (44): EMC10, WNT5A, PDLIM1, POU4F1, GPM6A, MSI1, TUBA1A, THRA, MCOLN3, IQSEC2, FBXO21, SIAH2, NAGLU, ARID5B, VEGFA, TUBB2A, WBP4, PTEN, SLC26A5, TAF6L, SH3PXD2B, SNRPN, MPO, TBL1XR1, TDO2, TRPC5, THY1, DIP2C, SLC39A1, NXNL1, PPARGC1A, KIF3B, KRT10, ZNF551, CRB2, RAB27B, NEUROD4, MAST1, ATG2A, PTPN9, SNAP29, NPFF, GIT1, NSF
Column: NIHMS1537448-supplement-SI_dataset_2.xlsx-SI_Dataset_S2_MAGMA-neural-gene-Unnamed_223
Caption: of 698 manually curated gene sets with a neural theme (subdivided into eight categories) (**Supplementary Dataset 2**)

Genes (42): LRRTM1, MAST1, THRB, NCAM1, HAND1, NPFFR1, CCR10, SETD2, SFN, PTPRA, TRDMT1, TMEM223, EPC1, KISS1R, CIT, NEUROG2, TSN, LGALS9C, MATK, GRIN3B, ITPRID2, GNAO1, ARHGAP1, MSRB3, PANX1, FREM2, RSPO2, LGR4, RCC1L, EIF4H, PPARG, SLIT1, PTGER2, YWHAE, PAX8, TFAP2A, TIMP2, MTNR1A, GRXCR1, TUBB2B, KRT16, F13A1
Column: NIHMS1537448-supplement-SI_dataset_2.xlsx-SI_Dataset_S2_MAGMA-neural-gene-Unnamed_224
Caption: of 698 manually curated gene sets with a neural theme (subdivided into eight categories) (**Supplementary Dataset 2**)

Genes (41): NPAS3, MSGN1, QKI, CTSA, UCHL1, SLC24A2, MTDH, HCN1, BUD23, NCAM2, UACA, GCN1, SLIT2, EPS15L1, PTPRS, PANX2, NAALAD2, TNF, UHRF1, FOXN4, BAG6, SHANK3, IL1RAPL1, GAL, CCDC7, GPR37, L1CAM, XPO6, TGIF1, UNC13C, PARL, WDR74, ZMYND8, NPFFR2, PTGS2, ICAM5, MBTPS1, ST14, KCNJ16, ZFAND5, NSD2
Column: NIHMS1537448-supplement-SI_dataset_2.xlsx-SI_Dataset_S2_MAGMA-neural-gene-Unnamed_225
Caption: of 698 manually curated gene sets with a neural theme (subdivided into eight categories) (**Supplementary Dataset 2**)

Genes (40): LAMA2, TXNL4A, MAP7D1, MAP3K12, USH1G, SIL1, ITGB1, NPY4R, ITPKA, PTPN23, TP53BP2, NMBR, VAC14, CCDC18, PDPK1, PTN, TRAF4, STAT3, UCN, EPM2A, FERMT3, RNF10, SCHIP1, PDHA1, METTL27, DOCK7, MTF1, CCDC160, FFAR3, MYO15A, PURA, WNT1, ARSG, PRSS56, SLIT3, TNFRSF1A, NDN, THRA, NPY, MC1R
Column: NIHMS1537448-supplement-SI_dataset_2.xlsx-SI_Dataset_S2_MAGMA-neural-gene-Unnamed_226
Caption: of 698 manually curated gene sets with a neural theme (subdivided into eight categories) (**Supplementary Dataset 2**)

Genes (39): WNT5A, NR4A3, DNAJB1, NEK1, TMEM270, NPY1R, LAMA3, CELSR1, ZNF292, MC4R, TPGS1, JARID2, PTPN4, MLEC, PEX2, TP73, PRCP, TNFRSF1B, TRPT1, ACTB, ZYX, KIFAP3, MYO3A, TIAM1, CDON, EBF2, NOS2, DNM3, BARHL1, VDR, PICK1, GPX1, SOS1, CCR2, CD200, ZNF365, SYT1, NRP1, MXD1
Column: NIHMS1537448-supplement-SI_dataset_2.xlsx-SI_Dataset_S2_MAGMA-neural-gene-Unnamed_227
Caption: of 698 manually curated gene sets with a neural theme (subdivided into eight categories) (**Supplementary Dataset 2**)

Genes (40): TRPS1, WNT9A, HNF1A, STX12, WDR53, GRIA1, CIT, GAN, PTPRD, CNGB3, NUDT22, PRKAB1, APH1A, HADHB, TRPC3, LAMA5, PEX5, NPEPPS, PPFIA2, RAPGEF2, CAPN10, TLR3, MYO1D, NXNL2, MC5R, BCL7A, PTPRT, RPGRIP1, IFI27, PLCB1, ZNF423, NEUROD1, LRP8, CADPS2, LYNX1, NPY2R, LMOD1, VIM, CCNY, SOS2
Column: NIHMS1537448-supplement-SI_dataset_2.xlsx-SI_Dataset_S2_MAGMA-neural-gene-Unnamed_228
Caption: of 698 manually curated gene sets with a neural theme (subdivided into eight categories) (**Supplementary Dataset 2**)

Genes (38): DIABLO, NR2E1, CYS1, NPY2R, TCF7L2, TRPC5, TUBA1A, CACNA1G, NAB2, SPTA1, UCN3, SLC5A7, FKRP, GRIA2, PTEN, MCHR1, PRKAR2B, BCL6, GNPAT, NFIA, TWIST1, FEV, ASCL1, TRPV1, LEF1, ATG4B, LAMB3, PLCB2, DNAJC4, SLC1A2, ZIC3, PTPRE, NDUFA13, GJC2, RB1, GJD4, NPY5R, KMT2B
Column: NIHMS1537448-supplement-SI_dataset_2.xlsx-SI_Dataset_S2_MAGMA-neural-gene-Unnamed_229
Caption: of 698 manually curated gene sets with a neural theme (subdivided into eight categories) (**Supplementary Dataset 2**)

Genes (38): TOP2B, ATOH7, PRKCG, SLAIN1, FEZF2, FZD8, ZEB1, WFS1, PTPRZ1, NFIB, NPY5R, CNBP, SCYL1, KIAA0586, GRID1, UBR5, NACC2, SYT12, TSC2, AGTPBP1, PRSS12, CXCR4, VEGFB, PLCB3, REST, MCHR2, LAMC2, NDUFB10, GRIN3B, FA2H, HIP1R, TYRP1, DOCK3, CCDC136, DENR, MASP1, NR3C1, SPTAN1
Column: NIHMS1537448-supplement-SI_dataset_2.xlsx-SI_Dataset_S2_MAGMA-neural-gene-Unnamed_230
Caption: of 698 manually curated gene sets with a neural theme (subdivided into eight categories) (**Supplementary Dataset 2**)

Genes (39): NCOA3, UBC, NTS, SRRM4, ASPNAT, PI4K2A, TYROBP, FERD3L, MAPK6, ZNF248, RFX4, TP53, SECISBP2L, VEGFA, NR3C1, PCGF2, RLN3, FKBP2, CEP290, DAB2IP, PRKACB, YPEL3, SPTB, MCOLN3, ZEB2, SLC17A6, ZNF213, TRIM2, RAB3A, ZIC2, HSD17B7, MAVS, DNAJA1, DUSP16, TCF15, CADPS, GRID2, RPSA, NFIX
Column: NIHMS1537448-supplement-SI_dataset_2.xlsx-SI_Dataset_S2_MAGMA-neural-gene-Unnamed_231
Caption: of 698 manually curated gene sets with a neural theme (subdivided into eight categories) (**Supplementary Dataset 2**)

Genes (38): SYNJ1, RARB, TP53BP2, UNC5C, MED24, SLC17A8, ME1, POMGNT1, GRN, NR2F1, MDGA2, LASP1, PREX2, EIF4H, YWHAG, PLA2G10, RPGRIP1L, PPP1R14B, GRIN2B, HDAC7, CCDC137, SMARCC2, NR4A1, SPTBN1, NTSR1, DNAJC3, UBE3A, TPH2, RNF103, RGS2, KLF6, PRKCA, ZFAND5, ALS2, ZNF215, NOS2, ZNF451, NCOA1
Column: NIHMS1537448-supplement-SI_dataset_2.xlsx-SI_Dataset_S2_MAGMA-neural-gene-Unnamed_232
Caption: of 698 manually curated gene sets with a neural theme (subdivided into eight categories) (**Supplementary Dataset 2**)

Genes (39): MAFB, PLBD1, SPTBN4, MAP4K2, POGZ, OR10Z1, PRKCB, TGFB1, NOS3, RIPPLY3, PTF1A, ZIC4, ZNF25, MPO, MYT1L, SPTBN2, ALX1, HRK, GNPAT, CHD7, ZDHHC19, NTSR1, TP73, RTN1, ANXA6, TUBA1A, LHX1, NR3C1, RASGRF1, SUZ12, NTAN1, UCHL1, PROC, GIT1, ROBO1, NCOA3, PSMD2, NSD2, NTSR2
Column: NIHMS1537448-supplement-SI_dataset_2.xlsx-SI_Dataset_S2_MAGMA-neural-gene-Unnamed_233
Caption: of 698 manually curated gene sets with a neural theme (subdivided into eight categories) (**Supplementary Dataset 2**)

Paper: PMC6778520 (part 11 of 22)
